Gene lists read by software from the paper's tables and supplementary files (Rummagene). Names were converted to human gene symbols, whatever the organism studied; row order is not kept.

Genes (100): ABCC6 ABCD2 ACSM5 ADAM12 ADAMTS7 ADM AKT3 ALDH1L1 ANK2 ANKRD37 APOL1 APOL2 ARID5B ASTN1 AURKA B2M BANK1 CCDC160 CELSR3 CENPE CEP85L CFAP206 CHL1 CKS2 CRHBP CST3 CST5 DAB2IP DDIAS DMRTC1 DUSP26 EFCAB3 EFNB3 ENPP4 EPOP FAM124A FANCC FAT1 GMPR GPRIN1 GSAP HID1 HILPDA HK2 HLA-A HLA-G HOXD8 HTRA1 HUNK IFI44L IFI6 IKBIP ITGA3 KCNE2 KIF2C KLHL7 LRRK2 LY6E MMD NAALAD2 NDC80 NELL1 NT5DC3 NTM P2RY14 PABPC1L PARP9 PBXIP1 PDK1 PHLDA3 PLEKHA6 PPFIA4 PPP2R3B PTTG1 PTTG2 PUS7 RAI2 RASSF5 RAVER2 RIIAD1 SGO2 SLC29A1 SLC39A8 SLC4A8 SNAI1 SP6 SPON1 SSTR1 STAC2 SYNGR2 TAFA2 TDRD7 TERT TGIF1 TPM4 TRIP13 USP6 VEGFA ZNF300 ZNF503
Column: 12935_2021_2111_MOESM1_ESM.txt--Unnamed_0
Caption: total of 65 human GIST samples without preoperative imatinib treatment were included in the GSE**1**  Additional file 1. The expression matrix of the top 50 up-regulated and down-regulated DEGs

Paper: PMC8325869
